Source: Rummagene, which extracts columns of genes from supplementary tables. Genes are given as human symbols even where the study used another organism, and not in the table's order.

Genes (15): DDB1, EDF1, EOMES, GATA4, ISL1, KDR, MEF2C, NANOG, NKX2-5, PDGFRA, POU5F1, TBX5, TBXT, TNNT2, ZNF384
Column: mmc2.xlsx-Sheet1-Target

Genes (12): EOMES, GATA4, ISL1, KDR, MEF2C, NANOG, NKX2-5, PDGFRA, POU5F1, TBX5, TBXT, TNNT2
Column: mmc4.xlsx-Fig_S4B-delta_delta_Ct_values_for_each_gene; mmc4.xlsx-Fig_S4D-delta_delta_Ct_values_for_each_gene

Paper: PMC12124670
